Gene lists read by software from the paper's tables and supplementary files (Rummagene). Names were converted to human gene symbols, whatever the organism studied; row order is not kept.

Genes (17): KIT, NANOG, NT5E, ANPEP, CDH5, PECAM1, ALCAM, CD14, MCAM, ITGB3, CD34, CD38, ITGB1, PTPRC, CD44, NCAM1, THY1
Column: 13287_2018_Article_1067.nxml--Markers
Caption: MenSCs express OCT-**4**  Surface marker phenotypes of different human stem/stromal cell populationsMenSCsCD13CD14CD29CD31CD34CD38CD44CD45CD56CD61CD73CD79-α or CD19CD90CD105CD117CD144CD146CD166HLA-ABCHLA-DRStro-1OCT-4SSEA-4Sox-2h-TERTSUSD-2NANOGN-cadherinReference

Paper: PMC6249727
